Source: Rummagene, which extracts columns of genes from supplementary tables. Genes are given as human symbols even where the study used another organism, and not in the table's order.

Genes (45): SLC4A11, SLC51B, ATP6V1G3, TMEM61, NFIL3, WNT16, KRT20, FGFBP1, APELA, CCL17, KCNA2, P2RY12, EOMES, P2RY14, CRYBB3, MTTP, LACTBL1, FGF19, CCL1, ACOT11, GDF6, KCNAB1, P2RY4, SLC22A4, SLC26A4, TBC1D24, MPEG1, SLC25A48, GPRC6A, TRAK2, ATP6V0A4, TLR4, CD7, QRFPR, CHST13, IAPP, PRF1, SLC10A2, NR4A2, LRG1, LOC124908007, SLC4A9, CPN2, HMX2, HEY2
Column: 12864_2021_7748_MOESM2_ESM.xlsx-Sheet1-Gene_name
Caption: upregulated and 31 were downregulated in C. jejuni-infected birds compared to controls (Additional file **2**)  Additional file 2: Table S1. DEGs in the caecal tonsils between control and infected line 61 birds at 1 dpi. A fold change greater than 1 indicates genes that were upregulated in infected compared to control birds whereas a fold change less than 1 indicates genes which were downregulated in infected compared to control birds. N = 3 for both groups. FC: fold change, FDR: False Discovery Rate

Genes (9): HBP1, FBXO32, PDE1A, ELP6, IL33R, IRS4, GIMAP8, GPR146, CCDC82
Column: 12864_2021_Article_7748.nxml--Gene_ID
Caption: Despite the high levels of caecal C. jejuni M**1**  DEGs between control and infected susceptible line N birds at 1 and 5 dpiENSGALG00000005648FBXO32IL1RL1PDE1AGPR146HBP1IRS4CCDC82ENSGALG00000041079GIMAP8ELP6

Genes (12): JCHAIN, GJD4, HBP1, MARCO, IL33R, RBP2, IL10, PTGR2, TLR4, GPX2, ST3GAL4, MUC2
Column: 12864_2021_7748_MOESM11_ESM.xlsx-Sheet1-Target_Gene
Caption: as determined by qRT-PCR (x-axis). DEGs that were validated are given in Additional file **11**  Additional file 11: Table S6. Primer sequences for qRT-PCR

Genes (443): C4A, SOST, NTRK1, GPR132, ACP5, TANC1, POU2AF1, STYXL1, CYP11A1, GCHFR, MLC1, TLR7, CYP3A4, IL17A, GPR149, DUSP21, SLC22A13, LACTBL1, GNAL, SYK, PTGR2, POLG2, DNAH12, SGCZ, ME3, DRD3, MYO7A, GLDC, CCDC178, ANKRD60, EHHADH, GCNT3, UNC13C, PCDHA3, WNT16, NEUROG3, PDCD1, ADRA2A, FGB, PRF1, VPS8, ARC, GPR15, ABCB11, NME5, HTR1B, ACTN2, COL8A1, LRP1B, SLCO1B1, WNT8B, SLC23A1, KIRREL3, BMP15, DMRTA2, SLC6A11, CFC1, CDHR1, SLC20A1, EFCAB5, SLC16A3, NRCAM, STRA8, CHRNA4, VWC2, HKDC1, ABCA4, NOL8, RBP2, MR1, HSD17B7, TLL2, ASIC4, PRPH2, REEP6, DCDC2, ELFN2, CHADL, CYTL1, CACNA1A, DSEL, LAMP5, C1QTNF8, ZNF831, MYO5B, CYP2C18, MAF1, MYO3A, MASP2, SLC38A8, ESYT3, MYL10, MOB3A, SAMD15, ADH1C, TMC3, CALB2, SNTN, ZP3, INSC, SRMS, CAPN14, EVI5L, DDX25, RASAL1, TNFRSF13B, ADGRG5, TENT5C, CPQ, PJVK, MAL, IL36RN, DEPTOR, POLL, HSD3B1, BPIFB3, ITGB1BP2, STK31, ACSM3, MIOX, COMTD1, AGMO, SORL1, IQCM, EYA4, PERM1, SLC45A3, AMER2, CACNA1I, NPPC, JCHAIN, GPR18, CSTA, KBTBD3, VPREB3, NPFFR1, DMRT2, MZB1, SCEL, FST, CYP1B1, MYH7, OPN4, ZP1, ZNF302, NQO1, ZPLD1, MYO18B, PCDH20, GJD4, OTOS, COL9A3, TAFA5, NDRG4, REG4, MAT1A, WASL, GRM8, TNN, NPFFR2, DZIP1L, TP53I3, UPB1, CHRNA2, GZMA, FOXM1, DPYSL4, USP35, IGLL1, AMDHD1, SLITRK5, DHRS7, PFKFB1, CCKAR, GZMK, CD14, CHST1, CNMD, ARMC3, TMEM213, SH2D1B, USHBP1, NEUROD1, CABLES1, MYBPC1, GRM3, DYNLRB2, SLC26A6, APOA4, CCDC57, OSBPL6, SCN3A, HSD17B3, CCDC92B, SRPK3, LAG3, ASB14, GSTM2, COL7A1, GHRL, CD300LG, TP73, DNAI2, SSTR3, IRAG2, FGA, B4GALNT3, CHRM5, MUC2, SLC6A14, CPN2, ACTC1, CLEC19A, GAS2L2, OTC, H4C4, TTC32, AGBL2, ST6GALNAC3, VWA2, LAMA1, CDCP2, LIN28B, CPA6, OTOP3, CFAP161, GLIPR1, CTLA4, AKAIN1, DLGAP2, CWH43, GPR78, SFN, CFAP206, FGG, HSPB9, IGDCC3, RCVRN, RASSF10, LMO3, PASD1, LRRC18, MCF2L2, TFF2, ABCB1, NCF2, ARSD, WDFY4, DOK6, MYBPH, BDKRB1, IL13RA2, EVX1, PLGLB1, F5, MARCO, DNAI3, UPP1, TMC2, MYBL1, CNTN2, MYOT, SLC9A4, ARMH4, CIDEC, EOMES, CBS, LACC1, FAM204A, RNASEH2B, GJA8, GNA14, KCNE2, STAB2, GPX2, GABRA5, MAEL, HSPA5, XKR9, DDX60, KCNE1, BHLHA15, GM2A, SYPL1, PAICS, EXOC3L1, IL10, SLC6A1, PCDH8, CD24, ANKRD34B, TMEM174, HPGDS, FKBP6, SAXO2, DDO, DTX1, LCA5L, STEAP1, BHLHE41, F9, CPNE7, ALS2CL, KCNS2, CFAP58, SLC9A5, DHRS9, NOX3, PIK3AP1, A2M, ANKRD33B, LTB4R, MSMB, CAPN5, FOXO6, IAPP, RPRML, ST3GAL4, CA2, KCNV2, ELAPOR2, SPATA4, HRH4, C6orf58, DHRS7C, SLC25A47, MINDY4, HAAO, PTPRQ, TACSTD2, TTC38, CCDC102B, KNG1, DBX2, DRD2, AQP4, GPR119, FGFBP1, GP5, IFI6, PTRHD1, LRRN2, HOXD12, DNAH5, FAM43B, GBE1, CRYBB3, FAM180A, NTMT2, HACL2, ACKR2, AOC3, AOX1, SLITRK1, KCTD19, TRNAU1AP, CERKL, AICDA, KCNA3, CUBN, LRP2, RBBP8NL, IRF4, CCR10, WNK4, DNAH17, SLC6A18, OCA2, NOAZFP, C10orf71, RIBC2, AFF3, CERS6, CLCNKB, DECR1, HYDIN, RASGRP3, PPEF2, GSE1, BGLAP, CALHM6, CNGA3, CDK15, APOA1, ACTR3B, LRP8, SCN5A, S100B, H4C2, ATP8B3, MBL2, KIF19, TBR1, TDRD12, FSTL5, TCTN1, CDH8, GABRP, UNC119, FRMD7, TMEM132C, ISL1, UTS2R, CCNO, MT3, GJA3, SGCA, CARMIL2, CFAP144, SIGLEC1, GPR6, RGS1, TSPEAR, UGT1A1, MEI1, FCER2, CPB1, KCNU1, NPY4R, H2AJ, DMC1, AGTR2, IL4I1, FAM124A, FGL2, TRPC3, FBXO47, LPAR3, SLC16A14, TNNI3K, SLC15A2, SPAG4, KLHL30, HEBP2, BNC1, CNGA2, OR52B2, ARL2, NT5DC4, SPNS3, GPR37, PTH1R, HAO1
Column: 12864_2021_7748_MOESM6_ESM.xlsx-Sheet1-Gene_name
Caption: To investigate inherent differences between chicken lines **6**  Additional file 6: Table S3. DEGs in the caecal tonsils between line N and line 61 control birds. Analysis compares the gene expression of all six control birds for each line. A fold change greater than 1 indicates genes more highly expressed in line N whereas a fold change less than 1 indicates genes more highly expressed in line 61. FC: fold change, FDR: False Discovery Rate

Paper: PMC8176612
